Paper: PMC8102483 (part 4 of 9)
Gene lists read by software from the paper's tables and supplementary files (Rummagene). Names were converted to human gene symbols, whatever the organism studied; row order is not kept.

Column: 41419_2021_3724_MOESM8_ESM.xlsx-EpD_SG_CtrlPsor_DEG_SigDownGene-Unnamed_0
Caption: chart in (Fig. 3D) and all differential expression data was listed in (SI Table **4**)  Supplementary table 4
Genes (1978): ENTPD2, ALOX15B, CNNM3, DDX52, TTC13, POLR2J, GPC6, ASPH, PPP2R2B, TMEM134, SLC50A1, NOP14, RAB27A, UBE3A, IDH3A, FANCC, FDPS, MRPL23, NSUN7, CREBL2, LAMP1, ZNF573, PRMT3, RHNO1, ST7, C11orf58, CST3, RYR3, SSR3, MRPL12, PIGH, RPS11, SYMPK, NDUFAF6, ADAT2, SOCS1, TUFM, CCDC146, RASSF1, VTI1B, H2BC15, DDX46, PRELID3B, NPM1, MACIR, RPS7, KCNIP4, NACA, SCAMP1, FBP1, RPL41, NTMT1, RPL26, PPP1R14C, ARPC2, CD82, TAF12, SNRPE, AMOTL1, GAPDH, C2CD3, HADH, PHF6, MECR, GATD1, GNAI3, RNF180, SESTD1, DSTN, NUDT5, GTF2H3, TIMM50, MRPL35, PRDX4, FAM120C, MREG, RPS6KA5, CLDND1, MTIF2, RPLP2, UTP11, ATP5F1D, UBE2V1, TNPO2, MRPL39, XAB2, HMGN1, KIF20B, NDUFV2, SNRNP40, CRB1, HSD11B1, MOSMO, AMZ2, TRPT1, APOE, ZSCAN5A, ST3GAL5, MYBL2, CORO1B, SDAD1, TTC14, ODR4, RMND1, STEAP1B, RBMX, ADAP2, ZNF337, BBLN, THOC1, ZNF430, CEP57, ACYP2, GNB4, GALNT17, HELQ, EIF4A1, HAUS4, TMA7, UFD1, PYM1, UMPS, SSNA1, LGALS8, TAF15, LSM5, WDR76, ARL14EP, PLCH1, FTCDNL1, TFAP2A, PTGES3, SH3RF3, MRS2, METTL6, PRKAG1, TRAP1, MED10, DHRS13, TRADD, LEMD2, GATB, REXO4, RPS4X, CTSF, TBC1D4, GRINA, AGPAT4, IPPK, HLF, TMEM179B, ZNF468, FAXDC2, IFNLR1, PRPS1, HDHD3, ORMDL2, GPN1, ASB13, NUDT21, ATP5F1B, SORBS2, CEP112, ZNF561, NMI, CASP10, PDHB, MATR3, PEX1, PAFAH1B3, ZNF16, EIF3G, POMP, EBPL, FAM162A, NAAA, R3HCC1, FXR1, UPF2, RABL3, TMED5, IL10RB, SNRPG, KANK4, HMGA1, SLC25A3, ESR1, CAT, ALDH18A1, TBC1D23, DHX32, ITM2B, CYRIB, PPM1B, IMPDH2, CRTAP, EEF1A1, AHCYL1, EMID1, EPC1, SENP5, LARP1, EPRS1, RAB4A, INTS4, TPI1, CHCHD3, MTREX, SLC1A3, CYP27C1, GLT1D1, NOB1, ACSF2, RBL2, SKP2, POLR1H, ACAD8, SRP19, CMPK1, FHIP1B, RPS8, CLSTN1, ANAPC11, CS, HUS1, LMAN2L, ODF2L, ITSN1, NCAPD2, TIMM13, AGPAT3, GNPAT, POC5, CAV2, DARS1, NRG2, ALAD, ARPC3, SEPTIN11, KTN1, DBNL, EPHA6, MSL2, ZNF586, KATNAL1, PMS2, TMEM14C, RGS10, ZBTB7B, NBAS, MPHOSPH10, PLP2, SLC30A5, ZNF616, PPARGC1B, RPP25L, TMEM203, PYROXD1, RYR1, MGME1, NUDT22, GOLT1B, BTRC, GCFC2, PTPN2, IMMT, FBXO25, SH3BGRL3, CYP20A1, POMGNT1, IL17RC, RSAD1, MAP7D3, ATG13, MMP24OS, LIPA, NDUFA5, TMEM254, CLIC1, TCTN2, MRPL49, CLMB, UXT, DVL2, CUL5, CSDE1, OCIAD2, NUDT1, METTL2B, IPO5, ATP6V1C1, UBL4A, SLC41A1, SRM, ZNF584, ULK2, COX5A, MAN2C1, CFAP68, PEMT, HAT1, FAHD2A, GSKIP, RNF167, IGFBP4, MCTP2, GOLGA2, RSBN1L, KNOP1, NT5C3A, STX5, C6orf62, GABPB1, DYNLRB1, CHCHD2, C10orf143, GUF1, AP4E1, ACADM, CSRP2, TEX261, ATP6V0A2, HNRNPA1, KIZ, TMEM80, YTHDF1, RTCA, ECH1, RPN2, RPL4, HSDL2, RBM3, FAS, FAF1, ADI1, TYMS, CCND3, CCDC174, RPS14, FLOT2, RBM48, THNSL2, YTHDC2, RBM33, GK5, USP5, SHISA5, ARHGAP1, UBE2O, ACSL5, CIMIP2B, CRACD, USP33, CD99L2, GULP1, CINP, SUMO2, DYNLRB2, COMMD9, IFNGR1, LIN7C, MVB12A, CEBPA, TYW3, DRAM2, NOTCH3, FAM50A, FANCE, SOCS7, DDX60L, MRPL20, SGK2, RPL22L1, RPL13, FAM217B, ATG3, OBI1, TF, HSD17B12, TMEM18, MEGF9, PHKA2, BCORL1, TMEM63A, RPL28, NDUFA13, SEC22B, PDPR, BRCA2, YBX1, COPRS, PEX16, TSR2, TMEM14B, IL6ST, MORN4, ATF2, PABPC1, SLC35B3, EIPR1, DIS3L, RTRAF, RDH11, TAB1, WDR7, JAZF1, NDUFC2-KCTD14, C2orf69, MOGAT1, GRAMD1C, PELI2, PARK7, FRG1, NGRN, CNIH1, TXNL4B, FKBP1A, CRYBG1, CADPS, NDUFB8, TMC7, TTC39C, ANKRD23, RPL23, NMRK1, SUGT1, RPLP1, RNF41, EXOSC5, IMP3, LAMA3, MFSD1, ACADVL, RNF40, ANO1, TSLIG3B, VCF1, ODF2, EIF2B5, EMG1, RAD18, DCPH1, PIGK, PHYKPL, KRT7, GET1, SCP2, ZNF714, MAN1B1, OSBPL2, LNPK, ZCCHC10, NSMF, CTDSP1, RNF217, GORASP2, ARF5, NDUFA6, NME2, MAGT1, NDUFAF2, PSMD8, APOLD1, CDCA7L, NRP1, ZNF438, HIVEP3, UBE2E2, RCE1, LSM6, MR1, CLASRP, GPNMB, FERMT1, CEP15, ACTA2, OSBPL5, GTF3C4, PIGZ, TRIM4, ATP5MC3, PAAF1, PIGV, ADGRG2, AOX1, NSDHL, ANAPC10, NFYB, MRPS27, PIK3R1, RPL18, MTG1, TSEN15, DDX41, ASH2L, ACAA1, SEC23IP, MRPL37, PTPRF, ATXN7L1, GRHPR, DCBLD2, MTERF3, LACTB, ARFRP1, COPZ1, NOA1, HMGN2, APEX1, HMOX2, CROT, NHP2, DUT, EIF1AD, MYL5, CNIH4, ZC3H15, MRPL2, ZDHHC17, KHSRP, L3HYPDH, AP2M1, SIN3A, TFDP2, CHI3L2, PEX11B, HIKESHI, SMARCD3, DECR2, HSPE1, PATJ, NOMO1, VPS53, KCTD15, SACK1H, ACBD5, COMT, PRXL2A, HIF1AN, RABEP2, PLCE1, CYB5A, ARK2C, PCLO, MFN2, ARFGAP2, MEAK7, FBXL15, ZNF85, CNN2, HACD2, NUDT2, COPS7A, RSPH3, MRPS2, MDH1, HSPD1, SEMA4B, ST6GAL2, TBP, TMEM223, HINT1, HPS5, EFS, DHRS9, GFUS, ARL6IP1, TMUB1, PPP2R1A, ZNF76, CHL1, ANGPTL4, PFKM, PRR14L, PITRM1, RNFT1, HACE1, ZNF346, DENND4B, TBCA, UIMC1, FAM120B, RPS24, AGTRAP, ATG7, ACVR2B, GOLPH3L, RPS20, SHKBP1, RPL36, HDGF, IL20RA, PPP1CC, FANCB, SNRPN, FRMPD4, RPLP0, NUDCD2, CNPY3, SQOR, TCTN3, GTF2F1, CFAP70, TTC6, ACSBG1, PIGU, APMAP, RMP64, PPP1R37, PRLR, DIP2A, DNAJC11, CCDC77, MTMR9, PGAP2, CYP4F12, PPIP5K1, ARHGAP23, CIRBP, ASB7, ZBTB16, ECHDC3, PDZRN3, MAGEF1, MRPL44, COPE, ZNF263, LCORL, EEF1B2, FBXW8, ANP32B, SLC44A2, PSMG2, CCND1, MATN2, PAPOLA, TXLNG, NCOA5, CCNT1, PSMD10, ACSS2, DCTPP1, QRICH1, MTOR, SNX3, TXN, C15orf40, C19orf12, F2RL1, EFR3A, ANAPC13, LONP2, ISCU, RHBDD3, SNTA1, EIF4B, AGPAT5, CDK4, DUSP16, GSS, EIF3I, DSCAM, PSMG3, FBXO9, SYTL1, C1orf122, RPRD1B, EIF3M, DGLUCY, PTP4A2, SLC1A5, CGREF1, MINK1, BNIP3, APCDD1, DNAJC3, RPL3, UBE3B, TMEM8B, TMED2, POLG2, CCDC66, ERGIC3, TPRG1, CTNNBL1, MRPS23, SPAG7, RHOC, CFAP99, ATP5MC1, FBXL17, PGRMC1, PMM1, COA3, CUL2, DDX50, ZP3, TKFC, SLC41A2, PSMD9, SAMM50, EPM2A, MBP, AK6, UBFD1, PLEKHJ1, MRPS21, CCT6A, RNF135, COX19, SLC35D4, MAP2K5, RUVBL1, PNLDC1, C2CD5, SNAPIN, XYLB, FBXO16, HNRNPAB, SMIM7, HACL2, MAPK13, NDUFAF3, PCED1B, CCT8, NFYC, KLF15, CCDC7, IFT43, CLDN8, UQCC4, RPL30, ZNF595, PLEKHG6, ADK, NDUFA2, B3GLCT, NUB1, STARD9, MCAT, UQCC1, ZBTB17, ALKBH7, KYAT3, ZNF277, CCDC122, MRPL10, POLR2C, PLEKHH1, NDUFS7, ANAPC16, NPTN, CDH2, MIS18BP1, ZBTB44, SF3B1, IPO4, MRPL58, RPS3A, TMEM220, PPP4C, RPS25, ATP5F1C, RER1, PRKRA, ADGRV1, RPS6, CD5L, ARFGEF2, ORC5, NHLRC2, RABGAP1, H1-10, COG5, LTV1, LTAP1, HNRNPD, MRPL32, RBM38, IFT80, RIN2, SMIM26, BSG, NAXD, YPEL3, ZNRF3, SPG21, METTL5, DNAAF9, LETM1, ITGA6, PTGR3, HNRNPM, TECR, IMPA2, ZDHHC6, ECHDC2, HEXB, RPS3, VPS50, CCPG1, GRTP1, KLF11, IL16, WDR13, ZSCAN30, BZW2, ATP5ME, FAM3A, ASS1, PHF20, SSX2IP, MSRB1, MPC2, EXOC6, DCTN2, WIZ, SPPL2A, MPC1, CNDP2, FNDC3A, INO80B, VTI1A, MEAF6, CELF1, KCNJ15, FABP7, ENOSF1, MID1IP1, BPNT1, TMEM116, TMEM218, GPR137C, KRR1, UBE2I, LDAF1, DPH5, NDUFB11, SMN1, KAT6B, PPDPF, TTL, EXOSC8, ARHGEF3, DTNBP1, ZNF524, SPOPL, TXNIP, GPAA1, RRAGC, LRP10, MTX2, HYKK, TOP3A, R3HCC1L, SACM1L, HSP90B1, HBA2, NCBP1, SH2B1, CAV1, UHMK1, DTD1, MAB21L3, PGM3, BDH1, TMEM260, ESRRA, PJVK, MAPK1, SLC35A2, MOCS2, GOLGA5, CISD1, LSG1, RAB11B, YIPF6, CIMAP1B, PCMTD2, PDSS1, EIF4H, DCXR, ZSWIM2, KLF8, TECPR2, CBX3, PSAP, RPL34, CHURC1, MFAP3L, CD200R1, TIPIN, NKAPD1, ZNF441, TTF1, TNFRSF14, SPAG16, RMC1, ATP5PB, TMEM167B, MYO15B, ZNF658, LMF1, HSD17B11, TMED7, TRIP4, CRB3, TRIM56, BRK1, PDHA1, METTL21A, ABHD14B, CMTM6, CHCHD10, TATDN3, CAPZA2, GPLD1, OLA1, SH3GLB2, LTA4H, COG1, EHBP1, RPS27A, SNX13, DHX38, PREB, SEC63, DHCR24, OFD1, ANKMY1, AGK, METAP2, JAGN1, CIDEA, BTLA, SERPINF1, MKRN1, FAU, DDHD2, PFDN4, SUCLG1, PHB2, POLG, TOR1A, FASN, PSMD14, NDUFV1, FKBP5, RWDD1, AUTS2, ZNF345, ZNF266, OSTM1, BTF3, EIF3L, ZFAND1, ANKHD1, CANX, ZNF280D, LHFPL3, ACP1, EIF1AX, ADCK2, CYB561, ZNF121, CCT3, NDC1, TLCD3A, PSMA7, SRP72, DHFR, TDG, MACO1, GTF2H5, TULP3, HSPA5, RAB5C, TRIM66, ETV4, POFUT2, DHX8, ZNF736, ZNG1A, SMPD4, CNEP1R1, EIF3E, METTL25B, MLX, PFN1, TUSC2, LDLRAD3, GSTA4, STX6, ASCC3, MT-ATP6, PEX19, ESRP1, CTDSPL2, AATF, SIRT5, CD46, RPE, PARG, APTX, CENPH, SLC35D1, TBC1D16, CCZ1, MICU2, TMEM126A, USP16, RBM19, EEF1D, SLC16A7, CYTIP, HMGN4, VAMP3, DTX4, KEAP1, DMAC2, CCNC, KAT8, TWF1, DNAJC19, ALDH16A1, EIF2B3, NDUFS8, PSAT1, FANCM, RAC1, HLCS, NMT2, ELOVL5, GLDC, TMT1A, HCCS, UBA2, TZMP1, PHB1, RDH10, WASHC1, GSTK1, MOSPD1, SMURF1, MAP3K13, MRPS15, MRPL40, GAS2L3, TEX14, NDUFAF8, LGALS7, MED16, CHEK2, TEX9, RPL13A, SLC39A9, IRAK3, KRT10, UFM1, ARL10, MPDU1, DARS2, BKGD, BMP7, DKK3, KLHL23, SUB1, HRAS, NRAS, TAF2, ARHGEF37, REEP5, CCDC25, TFAP2C, KRTCAP2, PSMC3, IL1R2, REPIN1, NT5C3B, MZT2A, NABP1, ERO1A, RETREG3, LSM10, ECHS1, HMG20B, ZNF593, ANKRD39, ASTN2, GNG5, GRK4, SPTLC1, CNOT11, EIF2D, CCDC50, LAMB1, EXOSC3, CTSA, TADA1, CDC26, CCDC186, ZNF106, RPS5, NGLY1, GALT, CHST12, GSPT1, PKIG, PSMA1, PARD6B, TWIST2, ZC2HC1A, FKBP11, HDAC4, BRI3BP, WASHC5, POGLUT3, NLN, ST13, MRPS35, SMARCC2, MSANTD3, NIPSNAP2, HOXA7, SDHA, EPS8L2, IPO11, SEPTIN8, RPS13, CSTB, CFDP1, KREMEN1, TAF9B, PEX5, SCAP, PABPN1, TCP1, EHD4, OSTF1, MOCOS, ERVK3-1, IMMP2L, PPFIBP2, FANCI, KATNAL2, KLHDC3, TCEAL3, DAP3, RPL24, MPG, ANO2, GTPBP4, SPATA6, DUS1L, MGST1, RGPD8, ZNF850, TMEM69, TRIB3, RPL3L, SDHB, RPL19, MAVS, GATAD1, SLC25A5, DCTN5, MT1X, RPL32, GRK3, PAIP2B, PRKD1, EIF4E2, MAOA, MRPL30, HSPBAP1, STOM, SH3GLB1, GPS1, GABRA4, VDAC1, DDX39B, APPL1, SOD1, SOBP, QTRT1, PJA1, HNRNPA1L3, SDF2L1, LENG8, PDIK1L, MKNK1, CETN3, STAT6, PSME2, CTNND1, RASSF7, POLK, SLC25A33, LRTOMT, COMTD1, WASHC2A, LYPLAL1, DTX2, PDCD2, NDUFC2, AKAP19, MTFR1, COMMD10, PRDX3, IQCE, TXNL4A, MBOAT7, CNTLN, RPL5, CA12, PDE8A, CCAR1, RNF125, VPS26C, NUP43, WBP4, PALS1, CCNI, TANGO6, RPL17, PSMA4, RPH3AL, TM7SF3, SLC35F6, CNPPD1, TMEM87A, UQCRC2, NPC2, RRBP1, GAMT, GRAMD4, RPS12, TEX264, SRPRA, EIF3K, CAP2, ZBTB4, LYST, RPL29, AKAP1, WDR36, STARD13, SSRP1, YWHAB, UBE2D2, EFNB2, CHAMP1, NEDD1, MBNL3, SPIDR, PNPLA6, PPP2CA, RHOG, PEDS1, TXNDC17, NIP7, TALDO1, PCBP2, LPAR2, TMEM33, RAD51C, CCT2, CMTM4, EHHADH, ERCC3, RPS17, CTSZ, CATSPERT, MTMR2, CCNG2, ENSA, DHX57, GREB1, GRIA3, FAM174C, PRDX2, TTC12, DTWD2, EIF3C, RPS15A, PTPRG, LMAN1, ATG4D, COPS2, NUP37, PPP4R3B, ACAA2, MOSPD2, PCDH11X, NFATC3, RHOA, WFDC2, XTBD1, ZNF28, CARD18, MCRS1, PPP1R11, FAM13A, LYPLA2, CISD2, MCUB, DLK2, SYCP3, SSR1, ATG12, ACAD9, CYC1, INO80E, CDIN1, DCAF1, MTCH2, TOMM6, FARSA, PTRHD1, ANKRD36C, SDHAF2, PHC3, RHOBTB2, ADAM15, MOXD1, UQCRC1, CDHR3, GMPS, SAA1, NPDC1, ZNF268, USO1, RRP15, VPS51, MRPL9, PRKAB1, PIK3IP1, POLR1E, VPS16, NAP1L1, HSP90AB1, MIX23, TRIAP1, CHCHD5, DNAAF5, DERL2, CDH22, BRD10, RPL7, SERINC2, ACP6, CLNS1A, RACK1, RNF115, ZNF37A, JADE1, INTS7, ATRAID, HNRNPA0, XYLT2, PXMP4, NDUFS2, ENDOD1, TMEM184A, PI4KA, MCRIP1, ZNF160, AGFG2, ARHGEF11, DUSP23, HOXA3, CIAO2A, PPP1R8, UQCC5, TDP2, GDI2, AKR1A1, UBAC2, EEF2, ZNF140, TINCR, PGRMC2, RWDD4, SLC60A2, CREG1, CHMP3, GTF2H1, MRPS18B, KCNJ3, MEIS1, SULT1A1, MEPCE, FOXP4, ESD, TMEM205, ME1, TMED3, TTC21B, DOP1B, RHOT2, STX8, TIPRL, LRIG1, CTDSPL, ZNF682, MAIP1, RNF181, KAT14, NDUFB5, LPIN1, CROCC, CHD4, HIGD2A, RTN3, DEF8, UEVLD, CYBRD1, MTA1, PRMT1, DRAP1, AAGAB, PSD4, DENND4C, C12orf57, ECD, RANGRF, CCNB1IP1, RPS10, SEPTIN6, U2SURP, BFAR, ABCB7, UBR7, SLC18B1, CFAP251, TKT, NUP205, DPAGT1, TTC39B, RNF141, SELENOI, ETFB, PECR, ZNF33A, RPL15, DHX15, ALG2, ANKIB1, PSMA3, LTO1, CCNK, SNX5, TTLL12, CDC42, SSBP1, CTNNBIP1, COQ3, CCND2, LDLRAP1, CISH, ZNF274, MRPL36, MRPL45, AIP, PIR, DYNC2LI1, CLN3, KRAS, UQCRH, TMEM242, RILP, PARP1, PPM1G, SLC25A16, CBLC, FKTN, CES2, EEF1G, DCST1, RAD50, PRKCH, PMS1, MOAP1, RXRA, IDNK, HADHA, ATG16L2, SUCLG2, ERP29, CCSER1, SLC27A5, GDAP2, MRPL4, METTL8, SLC25A38, SPTBN5, GLIS3, OXLD1, ATXN10, CKAP5, TESMIN, NSMAF, FN3KRP, MRPS18A, PAIP2, ERH, TSPAN17, NIPSNAP3A, CHAF1B, TADA2A, NAT10, SLC15A4, HTT, GTF2A1, RFC5, ME3, TAF7, PPIF, COX18, ELOVL1, PARP16, GPD1L, PRPF6, BLCAP, MVK, XPOT, NBPF26, LPAR3, PEBP1, ORC3, CALM2, ZFTRAF1, IDS, ATP5MC2, ATP5F1A, SELENOS, ZNF141, PRPS2, BTNL9, GRID2, FBXL5, SUMO3, RSL1D1, DROSHA, HEATR5B, LIN9, FBXO22, TRIM25, GGA1, TMCO1, RPS2, SLF1, ATP10A, PRMT7, TMBIM4, GOLGA7, CYB561D2, SUCLA2, RPL11, SHMT1, BCL9L, DDRGK1, CIPC, ZRANB2, SUPT6H, LCOR, RPS16, CEP20, SEC61B, TRIM35, ELMOD2, ZDHHC12, DCTN4, PPM1D, KCTD18, SNX30, SACK1F, BCL7C, PYURF, MDH2, ZNF66, DR1, DMAC2L, DNAJC27, AP5Z1, CCDC34, FTSJ3, ANKDD1A, TMEM181, NSA2, EML3, TGFBR3, HPGD, BET1L, PDCD6IP, TMBIM6, LYRM2, MLLT6, DDX56, ATM, PLTP, MYL6B, PON3, AAR2, DNAJA1, ZNF248, TET3, SLC25A17, EIF5A, PNLIPRP3, SEPTIN1, SNX14, ACTR1A, EYA3, ZMAT1, MICOS13, MTX1, MC5R, ACACB, RAD23B, GHR, SLC25A26, ADPGK, RPL18A, RBM4, RPL7A, RPL10, HNRNPUL1, BLZF1, HYCC1, ZNF439, HIBADH, ZBTB11, GLTP, TCF20, TRMT9B, THUMPD3, PLEKHM3, EMB, PTEN, MMAB, METTL23, HOMER2, HEBP1, KMT5A, C22orf39, RPL22, PEX11A, CYP4F8, PSMD5, POLR1A, DICER1, PGAM5, NEDD4, FBXW9, THOC3, CD59, STUB1, ARPC5, EIF2A, TMEM91, TAF9, PRSS8, AK4, VSIG10, F2R, RPL7L1, WDR27, TMEM94, ZW10, SLC25A20, EGLN3, CNKSR1, RPL14, RAB40C, TEFM, SEPTIN2, NPM3, SVIL, HSPA12A, GGT1, FUNDC1, CYP27A1, ABRAXAS1, ST6GALNAC2, PNO1, MZT2B, DNASE1, METTL9, CHAF1A, FAF2, SPATS2, RFC1, PCMT1, PTBP2, HSF2BP, GSTO1, RNF13, GINS1, MYBPC1, HADHB, EI24, SLC36A4, MPV17, TIMM23, SCARB1, STOML2, PRMT5, AK3, TMEM147, TIMM10B, VPS13D, ERCC1, RCN1, GRSF1, FHL3, CNTROB, RPL12, COASY, AAAS, ARK2N, SYT12, SRD5A3, ECI1, RBM47, CYTH3, SELENOW, DNAH17, GADD45G, ADH5, HMBS, LBHD1, MMUT, MRPL3, ZNF189, CDH7, DESI1, POGK, LMBRD2, POLR3H, RFX1, TNFRSF1A, PAK1, CAP1, IDH1, WDR77, PSMD7, LIAS, PREPL, PRDX6, RPN1, PSENEN, TNS3, TEX30, SLC30A7, COMMD5, CAMK2B, WHAMM, LY6E, CKAP2, MAU2, UBN2, EIF3F, AZI2, PPIA, ELP4, HSCB, FAM120A, ENO1, RPL39, WLS, ZSWIM9, LYPLA1, IL36R, MRPS16, H2AZ2, CDH8, SLC35H1, HYI, GEMIN2, MAML1, DSE, ECI2, PEX3, ANAPC15, TP53AIP1, SRRM1, CRELD2, AIFM1, RPL10A, TOMM20, CZIB, POGLUT1, MSANTD2, RXYLT1, MICOS10, ZDHHC7, ZC3H6, PDE3B, GPHN, THOC5, MRPL28, PSMB7, NADK2, LUC7L2, ALDOA, SNRPD2, CHPT1, ATP5MK, PGM1, SAP30BP, SPATS2L, WASF1, SLC25A11, ANKRD65, MALRD1, ALG6, GSAP, IFT20, ANKRD28, RHBDD2, ASB8, SCGB2B2, VWA8, RRS1, PAK2, BCL11A, ZNF507, MNS1, LETMD1, RDH12, AP3M2, ACTL6A, DNAJC8, MTG2, OSGEP, TRHDE, VDAC2, CLINT1, PRR14, USP1, PLA2G12A, BLOC1S5, AGPAT1, LASP1, AK9, GOLGA8B, KANTR, FZD3, TYW1, POLR2D, AURKAIP1, C2CD2, AQR, PNPLA3, COPS5, SUGP2, KLHL27, AIRIM, NOPCHAP1, ICE2, UBA52, SLC35B4, AHCY, TMEM161A, IMP4, SMDT1, LSM4, NSMCE2, TRMT6, DPYD, EIF2B2, ABCB11, CLPTM1L, PBX1, CAMK2G, TCEAL8, SAR1B, NTAN1, MEA1, RABEPK, SELENOH, TP63, SMIM12, ALDH9A1, YLPM1, FAM3C, YARS2, GPHRA, DEGS1, MPZL2, RPL8, CRLS1, SLC25A13, ARHGAP25, NFIA, TMEM63B, ZSWIM7, SNRPA, TPM1, TMEM237, PDZD8, ICMT, PDIA6, ATP6V1F, SRD5A1, MARS1, AR, ACSM3, LXN, UBAP2L, MLXIPL, CMYA5, STK40, RAB24, GM2A, FAM174B, MSH6, PELP1, LANCL1, BOP1, RPSA, MLST8, FRY, ARL3, RELB, ATRNL1, RPIA, DCTN6, SERINC1, TIAL1, TFDP1, SLC15A1, NFIB, LY86, USF2, GPX4, CSTF1, MAN2B1, C18orf21, PRNP, PRELID2, CSNK2B, PPP1CA, BAG6, RPS23, TMEM97, RPS15, PLEKHA7, MAGED1, MRM2, DDX59, BABAM1, COMMD7, PIH1D1, PSPH, NDUFV3, HMGCS2, HAX1, MRPL11, PIK3R4, BOD1L1, SIGMAR1, PPARG, MRTO4, UBXN6, WDR12, COQ4, MCCC1, SPCS1, GCLM, MAP3K3, DEK, NNAT, PPID, ZNF383, EYS, PRELID1
